Paper: PMC10895342
Source: Rummagene, which extracts columns of genes from supplementary tables. Genes are given as human symbols even where the study used another organism, and not in the table's order.

Column: pnas.2312621121.sapp.pdf-0-C3
Genes (5): CFD, IL1R1, IL6, IL1RN, CFB

Column: pnas.2312621121.sapp.pdf-2-Target
Genes (33): PIK3AP1, ANPEP, UBD, SERPINA1, PSTPIP2, APCS, KCNQ1, CDH3, SERPINA5, OLFM4, IL1B, CRP, GOLM1, PDIA5, CCL20, REG3A, SPECC1, SERPINA3, IDH2, SERPING1, GPC4, TRIB2, C1RL, ALDOB, CFB, SERPINA4, CEMIP2, SDC4, B4GALT1, RHOV, CFI, DUOX2, CGNL1

Column: pnas.2312621121.sapp.pdf-2-Symbol
Genes (34): TRIB2, RHOV, SOD2, KCNQ1, PDIA5, UBD, SERPINA4, CRP, ALDOB, CFI, SERPINA5, GPC4, APCS, CFB, PSTPIP2, CEMIP2, REG3A, OLFM4, PIK3AP1, SERPINA3, CCL20, ANPEP, CDH3, SDC4, SPECC1, SERPING1, IDH2, C1RL, SERPINA1, GOLM1, CGNL1, IL1B, B4GALT1, DUOX2

Column: pnas.2312621121.sapp.pdf-3-ENSG00000077274; pnas.2312621121.sapp.pdf-3-CAPN6
Genes (37): TMEM139, ALDH1L1, IL32, ITIH4, SAT1, C4BPA, IGSF3, PHGDH, FGG, PDZK1IP1, TMC5, C1orf115, CLDN10, FSTL3, CXCL6, MXRA5, IL1A, TGIF2, ADORA1, NRG4, PTGFRN, FGA, LGALS9, TLR2, CP, IFFO2, PROM1, ITIH5, ATP10B, CCDC69, HABP2, PTAFR, EPOP, TMPRSS2, ELF3, EGF, LRG1

Column: pnas.2312621121.sapp.pdf-4-ENSG00000235142; pnas.2312621121.sapp.pdf-4-RP1-60O19_1
Genes (25): ALB, CHI3L1, ZNF217, DUOXA2, PTPRF, TC2N, BLNK, SCTR, VANGL2, FGFR2, RAB25, NCMAP, AQP1, ASAP3, TMEM41A, BIRC3, C4B, ST6GALNAC2, TNFSF10, LYPD1, MYORG, PLA2G2A, LITAF, COXFA4L3, PLSCR1
